Paper: PMC4913876
Gene lists read by software from the paper's tables and supplementary files (Rummagene). Names were converted to human gene symbols, whatever the organism studied; row order is not kept.

Column: NIHMS68258-supplement-Supplementary_Table_7.xlsx-ClinSIG_DIFF_logFC_LIMMA_q-sig-Ensembl_Gene_ID
Caption: of these molecular signatures and pathways (Fig. 5b; Extended Data Fig. 6a-c; Supplementary Tables 5-**7**)
Genes (50): AFF1, ANGPT1, APOC1, ATF3, BARD1, BASP1, CEBPB, CEBPG, CTSH, CUX1, EGR1, EPHX1, ESR1, ETV5, EYA3, FCGR2A, FDXR, FOS, GFI1B, HDAC5, HSPA1A, HSPA1B, HSPA5, ID2, IER3, IER5, INSIG1, IRAG2, IRF6, JUN, KLF1, KLF6, LCK, MAPK3, MAPK8IP3, MARCKSL1, MCL1, MOAP1, MYBL1, NAB2, NFATC2, NOTCH1, PTPN7, SLC2A14, SORL1, SOX6, TERF2IP, TSC22D3, TUBA1A, TXNIP

Column: NIHMS68258-supplement-Supplementary_Table_6.xlsx-ClinSIG_MYC_logFC_LIMMA_q-sig_o-Ensembl_Gene_ID
Genes (73): A2M, AGL, AKR1B1, ALDH3A2, ALDH9A1, ALOX5AP, ANXA4, APP, AQP3, BLMH, CD69, CDKAL1, CDKN1A, CDKN1B, CEBPA, CTNNAL1, CYP7B1, DACH1, DDX21, DHX33, DIPK1B, DKC1, F11R, GALK2, GPI, HS3ST4, HSPD1, ID2, IL4R, ITGA4, ITGAM, JUN, KLF6, LGALS9, LYAR, MAGI1, MAP3K8, MYC, NDRG1, NDUFAF2, PAICS, PCLAF, PDE4B, PDPN, PEMT, PFAS, PHKA1, PTAFR, PTPA, RAB8B, RABEPK, RAPGEF5, RCBTB2, RHOB, RIOX2, RPL12, RPS27L, RRP9, SAT1, SLC25A5, SLC2A3, SLC39A10, STK17B, TENT5C, TMEM156, TNFRSF14, TSC22D3, TXNIP, UBE2H, UTP4, WDR3, XPC, YPEL2

Column: NIHMS68258-supplement-Supplementary_Table_2.xlsx-Supplementary_Table_2-HGNC
Caption: MetaCore™ knowledge base (https://portal.genego.com/) were used to identify p53 and c-Myc as central hubs (**Supplementary Table 2**)
Genes (46): ABR, ACADS, AKR1A1, AKR1B1, AR, ARHGDIB, ARL1, BAK1, BAX, CASP3, CASP8, CIP2A, CNN2, CPD, CTNNB1, CTSB, CTSD, DDAH2, E2F1, GBP2, GLUL, GRIN1, GSN, GSTP1, GYG1, HTT, IGFBP1, INPP4B, LTA4H, MRPL1, MVP, MYC, NEFL, PPM1A, PRKACA, PTEN, PURA, SCAMP3, SMAD3, SRC, SRPK1, TARDBP, TP53, TSNAX, UCHL1, UROD

Column: NIHMS68258-supplement-Supplementary_Table_5.xlsx-Supplementary_Table_5-Ensembl_Gene_ID
Caption: additional enrichment of these molecular signatures and pathways (Fig. 5b; Extended Data Fig. 6a-c; **Supplementary Tables 5**)
Genes (368): ABHD3, ABTB1, ACAD8, ACADVL, ACSL1, ADIPOR2, AHR, AIMP1, AK4, AKAP6, AKR1B1, ALDH1A1, APAF1, AQP3, ARFGAP3, ARRDC1, ATF3, ATF6, ATP2B4, ATP6V0D1, ATP6V1B2, ATP6V1D, BAG3, BAIAP2, BASP1, BAX, BBC3, BCL2L11, BIRC3, BMF, BRIX1, BTG1, BTG2, CARHSP1, CCND2, CCND3, CCNE2, CCNG1, CCNG2, CD24, CDC6, CDIPT, CDK1, CDK6, CDKN1A, CDKN1B, CDKN2D, CEBPB, CEBPG, CETN2, CHCHD10, CIRBP, CITED2, CKAP2, CLDND1, CLU, CMPK2, COL16A1, COL18A1, CRADD, CRAT, CSF1, CTR9, CTSB, CTSF, CTSH, CUL4A, CXCR4, CYCS, DAPK1, DCAF4, DCTN3, DCXR, DDB2, DDIT3, DDX60, DEGS1, DFFB, DGAT1, DGKQ, DHRS3, DNAJB1, DNAJB2, DNAJC9, DOK4, DPP7, DUSP6, E2F1, EDEM1, EEIG1, EFNB2, EGR1, EHD1, EIF4EBP1, ELL2, EMP3, ENDOD1, ENO2, ENPP2, ENTPD7, EPB41, EPCAM, EPHX1, EPM2AIP1, EXOC4, F11R, FAH, FAM43A, FAM50A, FARS2, FDXR, FOS, FOXO3, FUCA1, FYTTD1, FZD5, FZD7, GADD45A, GADD45B, GCC1, GCDH, GCH1, GCNT2, GIPC2, GLS, GPAA1, GPAT4, GSN, GSTZ1, GTPBP1, GTSE1, H2AC25, H2BC21, H3C12, H3C13, H3C14, HAGH, HBD, HBEGF, HEG1, HERC1, HEXB, HEXIM1, HNRNPA3, HSPA1A, HSPA1B, HSPA5, HSPA9, HSPH1, IDE, IDUA, IER2, IER3, IER5, IFI44, IFRD1, IL4R, IMPA1, INCENP, IRAG2, IRAK1BP1, IRF1, IRF6, IRF7, ITGA2B, ITGA6, ITM2C, ITPA, JAK3, JPT1, JUN, JUP, KAT2B, KCNK2, KIF17, KIF1B, KIFC3, KLF5, KLF6, KLHL22, KLHL25, LASP1, LDLR, LGALS9, LIF, LIG1, LIG3, LRWD1, LTBP1, LTBP2, MACROD2, MADD, MAN2B1, MAP1A, MAP3K1, MAP3K14, MAP3K5, MAP3K8, MAP4K2, MAPK12, MAPKAPK2, MAPKBP1, MARCKS, MARCKSL1, MCL1, MDM2, MEST, MFGE8, MICAL2, MOAP1, MOB2, MTA2, MX2, MXD3, MYC, N4BP2L1, NFATC2, NFKBIA, NINJ1, NINJ2, NMI, NMNAT1, NOCT, NPC2, NRAS, PADI3, PAK1IP1, PCNA, PCYOX1, PCYT1B, PDLIM5, PDLIM7, PHLDA3, PIK3C2A, PIK3CB, PIK3CG, PIM2, PITPNM1, PITPNM2, PLA2G6, PLCB3, PLD3, PLK2, PLK3, PLS3, PLXNB2, PMAIP1, PMM1, PNPLA2, PNPT1, POLR2A, PPM1B, PPM1D, PPP1R15A, PRDM2, PRKAA2, PRKCB, PRKCH, PRKCZ, PSTPIP2, PTEN, PTGER4, PTRHD1, PYGO2, QSOX1, RAB21, RABEPK, RALGPS1, RAP1GAP, RB1, RBM38, RECQL4, RETSAT, RFLNB, RGL1, RHEB, RHOB, RIPK1, RIT1, RNASEH2C, RNF19B, ROBO1, RPS27, RRM2, RRM2B, RRP9, SAP30, SAT1, SCARB1, SCMH1, SEL1L3, SESN1, SESN2, SGK1, SH3GLB2, SH3YL1, SIRT1, SKP1, SLC12A2, SLC12A4, SLC20A1, SLC25A25, SLC25A33, SLC2A3, SLC30A1, SLC35A5, SLC38A6, SLC45A3, SLC66A3, SLC7A1, SMOX, SNRK, SORD, SPINT1, SPRYD4, SPSB1, SQSTM1, SREK1IP1, ST3GAL6, STAT1, STAT2, STEAP3, STK17A, STK17B, SYNJ2, TBC1D8, TESK1, TGM2, THBS1, THYN1, TIPARP, TLR3, TMBIM6, TMEM51, TNFRSF10A, TNFRSF10B, TNFRSF10D, TNPO2, TOB1, TOM1, TOP3A, TP73, TPRA1, TRADD, TRAF3, TRAF4, TRAF5, TRAFD1, TRPT1, TSPAN13, TSPYL2, TTC27, TTC39A, TUBA1C, TUBB4B, TUFT1, UBE2E1, UBE2H, UFD1, ULK1, USP38, VEGFA, VWA5A, WARS1, XIAP, ZFP36, ZFP36L2, ZFTRAF1
